Gene lists read by software from the paper's tables and supplementary files (Rummagene). Names were converted to human gene symbols, whatever the organism studied; row order is not kept.

Genes (450): ZNF250, OR10H3, ADCY3, UXT, TMEFF2, VEGFA, VPS11, ING2, SHH, SAA1, LMNA, PFKL, ZNF519, PLA2G1B, SUZ12, RPLP2, VTI1A, ARHGAP44, TRPM4, TFDP1, MYLK4, IL5RA, GBF1, MED22, HOOK1, RPS5, ISL1, RNF146, SIN3B, PSMB8, HDHD2, RAP2C, CBLN1, GRID2, ITPR2, RPL37A, APOBEC3G, MRE11, REEP4, IFI16, CXCR3, PGAM5, ICAM1, GNAS, CAMP, ERO1A, CDC42EP4, CHEK2, EHD1, PLEK, COX5B, OR4L1, EGFR, HIF1AN, INPP5B, TK2, CNIH3, ST3GAL3, XCR1, ARHGAP5, STAU1, PER1, ATP6V1E1, CAPZA2, MTR, OSR2, TMEM163, PTPN6, EDNRA, PSAP, ST6GAL2, NODAL, TRIP4, NNT, ARHGAP22, SRSF5, COX8C, ACE2, SMAD3, BMP1, PPP1CB, ALOX12B, FFAR2, ABI1, SLC25A41, CSNK2B, DENND1A, PLD2, SLC16A1, ICOSLG, SSH3, ARPC1B, ELP3, NTN1, ATP6V1A, CCDC40, PLA2G4A, RBP1, GDPD5, RAB6C, SCYL2, RNF40, YWHAQ, GJC1, SLITRK3, KHDRBS1, ATRX, AREG, KIR2DS2, APOBEC1, RNF14, ATP5F1D, GART, SCNN1D, FANCD2, ACSL4, LITAF, NR4A2, ADGRB1, TNKS, HSP90AA1, ZNF540, NPTN, TNPO1, NEK9, ASAP2, ITPA, NPFF, ZAP70, SMAD1, NEDD4L, PPARD, TESC, GPR158, RFX3, RAB1A, SPARC, CETN1, CABIN1, PUM1, COPG1, CYTH4, PTK6, CYTH1, PDGFRB, CIRBP, UPF1, TRIM25, FMOD, USP47, EPHA3, PRSS37, AKR1A1, RNF207, SLC5A7, TXN2, ASL, AKT2, ALAD, NAPA, FANCE, NDFIP2, APOA1, RPL32, PRKCI, EXOSC6, DCDC2, RPS19, AKR1C3, NXF3, ACVR1B, LGMN, JMJD6, PIGH, HRH4, OTC, RBM15, KDM7A, MGLL, GPC3, GLUD1, ACAA2, CDKN1A, COX7A2L, OR4F21, CYLC1, BPGM, ZEB1, CAMK1G, PPFIA2, B4GALT1, DRD2, UBE2B, ADIRF, H4C8, HID1, RAD51B, UGT2B15, NTF3, RNF121, DNM2, ALOXE3, EEF1G, ACD, TNFRSF10A, OR4Q3, CD4, ADGRL1, CNR2, ADORA1, ARHGEF2, ASPM, AAR2, ZNF680, LRRK2, NOD2, MRC2, TRIM9, LEF1, NUS1, NCKAP1L, TICAM1, DNAJB6, KLF17, IL12B, HRH2, EDN1, KIF5C, CATSPER2, PRELP, AGAP4, NMUR1, POLE, ANK3, CFTR, ABR, BCL6, FOXC2, STMN4, ZNF385C, SERPINA6, CYSLTR1, PSEN1, ANAPC1, ILK, OR2D3, BCL2, MYO18A, HDAC1, INPP5K, SERPING1, AIFM1, CATSPER1, DAXX, ANPEP, RPS7, RAB25, WNT9A, C1R, SAT1, C3, ADARB1, KRTAP19-7, NME7, SLC35A1, USF1, EPHA4, LRRC4B, CD84, ZBED3, ARPC5, ARRB2, ARFGEF2, TBXA2R, ZHX2, MAP3K20, CRTC3, COPS5, PAM, NEURL1, PID1, IFNLR1, SKI, CSPG5, NLRP3, SLIT2, CST2, BNIP3, SC5D, DEDD, MPC2, MID1, RGCC, AMPH, TRPV4, PIK3C2G, SPATA31C1, CD79A, PHACTR4, NEIL3, HPRT1, CALR, PTPRK, LAMTOR5, ALDH1A3, SOX15, SASH1, BLMH, PRAMEF11, PDE2A, ERBIN, MAML1, ELOVL3, RAI1, ECE1, KCNJ12, XRCC3, DYNC1LI1, BMF, STXBP5L, SLX1B, PPP1R15A, SLC9A1, AKT1, RPS6KA3, P2RX7, ITSN2, NME1, ISG20, CCN1, CYP4F2, GAP43, ZFAND5, NKX2-5, NLGN3, RARA, C4A, PTGDR, ADAMTS2, TOP2B, POLR2A, CASP6, SPRY1, IMMP1L, SLIT1, SLC30A5, CARD10, PFKFB3, CLU, PROS1, SLC30A1, MADCAM1, PLN, RNASE2, MRPS11, SLC14A2, KCNJ13, INPPL1, CHMP4C, ATP6V1G2, CALCA, SPRN, CLSPN, SMAD4, OXR1, GCLM, RILPL2, CACNA2D3, GAREM1, ALG3, AZU1, FBLN1, GATA3, WARS2, H2AB3, SLC34A3, SYNPO, TFB1M, DBH, CNIH1, FZD1, UQCRH, FBXO27, NRCAM, ACSBG1, MESP1, GJA1, IL6ST, ARNT, CUL4A, IL17RC, OR1J4, MAPKAPK2, SETX, FXR1, PAK1, CKB, LGR6, ZNF830, GEMIN2, PTGS2, FGFR3, AIF1, P4HA2, MEF2C, REC8, PLXDC1, KRTAP4-1, SULF1, MRPS12, USP30, STX11, PIP5K1B, GSN, TUBB4A, SUV39H1, KCNB1, ITGA1, ACE, SYNJ1, TSC22D3, PRPS1L1, WASHC3, PRKCE, SPCS1, TARBP2, EPRS1, CSK, ABCC2, BTRC, CD226, CD93, TRIM37, SNCA, PPIP5K1, NTRK3, RPS3, CLDN7, HIPK2, IL13RA2, DMTN, KIF5B, NPY2R, MED1, ATP5PO, TP73, TAP1, CNN3, HNMT, GTF2H2
Column: pone.0200003.s006.txt--Unnamed_365

Genes (453): CCR1, M1AP, OR2T5, NCKAP1L, FGF2, PCGF2, TNFSF4, TBPL1, MPV17L2, LIMS3, APOA1, YY1, HRG, HNRNPF, OR51E1, AURKC, SUMO1, FOXRED2, GRINA, RPE, CBX4, B3GNT2, RNF130, LSM1, ATP5F1A, BOC, SFRP2, OAS1, DAZL, RAB7A, RPTOR, PRKACA, POLB, PPEF1, DAB2IP, C9orf72, EPHA4, CAV2, LMBRD1, YWHAQ, EREG, OR2A12, ZIC1, CCR7, CLDN17, UGT1A4, CPEB1, ELN, FARP1, HNF1B, TYRO3, GPAT4, LAMP1, SLC17A4, RPL13, KAT2B, ATP2B4, APBB1IP, FZD6, RHOU, FGFR3, OPHN1, DMAC2L, NDUFB1, RASGRP3, DR1, H3C11, CAMSAP3, SLC32A1, POLR3H, ALG13, REST, TFAP4, IL6ST, RACK1, CNDP2, EPHA2, CCL18, PKD1, DCLK3, POU5F1, EPB41L3, SET, RRAGB, GCNT4, CBX7, CSNK1A1L, VLDLR, DPYSL2, NOTO, BPIFB6, DUSP6, CDC27, MDM2, OR10A3, KRT18, TRIM52, KLHL32, DNASE1L2, PUM1, UBXN6, RARA, MLH3, STIM2, PPP2CA, CXCR6, RXRA, KIF11, BUD31, WNT7B, FOXA3, DHTKD1, ATF4, ITGAL, GCG, OR8H1, LGR5, SOCS1, RBBP7, RAB11FIP5, USH2A, PTCH1, KATNB1, BRDT, TAF10, GM2A, CYLD, CPAP, HAO1, LIN28A, IFNA4, APEX1, COX7A2L, MRPL32, CHIT1, PIEZO1, GTF2H2, NARS2, ABR, HCN3, MAP3K14, KCNJ10, RGS1, PLEK, PRKD1, TMEM117, STXBP3, RARS1, SERPINF1, ATP23, RIPK2, GATA3, DAB2, TRIM28, HVCN1, CORO1A, PRDM4, PDE4D, FGF8, SERPINA5, SETDB1, ATP11C, PLXNA3, SEH1L, EZR, TCTN1, NAXE, LRP1, WTIP, HTR1A, CNTN2, STX7, CAPN3, GALNT17, OR8B2, PSMB1, MXD1, SCLT1, BAG5, PSMC1, C3AR1, BARHL2, EMG1, SYT10, MYH14, MEF2C, PRMT8, CREBL2, CRTAM, CDH13, LRRC55, LMTK2, PDE6B, GNRH1, MLKL, PRAMEF7, LCE3B, ROBO1, MDC1, FEN1, ATP1A2, RUFY1, SHOX2, L1CAM, SLC28A2, ESRRB, ORAI2, USP19, KLHL42, CHD7, NUP54, COX19, ARPC5, PGK1, TNFRSF1B, IL13, NACA, CTSZ, PRKAG2, CST4, RNF4, CNIH2, NR2C1, S100A13, RPL26L1, MAFA, HS3ST1, UIMC1, ARHGEF2, PLA2G4A, LYN, CDK9, GABBR2, MASTL, PSMA6, USH1C, PLD6, RSPH4A, IL18R1, PAIP2, PIK3R1, PPP1R3B, NPNT, PER3, RARS2, SLAMF1, SAXO1, PPP3CB, SHANK3, OSM, FZD4, RAC2, MYADM, GSTO2, SLC1A1, OR6C70, ELP3, HNRNPA3, RRP7A, MAPK7, SLC24A2, MTFMT, RHOA, FASLG, PPP1R26, SORL1, BAD, ADAT2, TSPO, JCAD, NR1H3, PDCD1, SYT11, CC2D2A, FER, TAGAP, OR56A1, STAT6, CNKSR3, ITPR3, GPER1, FOSL2, TRAF4, GOT1, ICAM1, NEDD1, LHX6, BTC, MEOX2, EGFR, ATP6V0D1, WNK2, KCNQ4, FOXRED1, PCSK1, MEN1, RAP2C, P2RX5, SEMA6B, MBD4, HHIPL2, SERPINB7, CITED2, PSMC4, XPR1, RRM2, PPARD, H4C2, FLT4, RANBP3, FXN, TRIM14, TNFRSF1A, CHMP2A, MASP1, CCL11, EPHB2, CD4, SPN, LTA, AP1S3, OAZ3, ARF4, TGFBR1, CRTC1, TLR4, FBLL1, MAPK8, HIPK2, TGFB2, CTDP1, ADM, SYNJ2, SLC9A1, SLC44A4, YAP1, PTK2, CATSPER3, RNF14, SCGB2A1, SNX18, DCSTAMP, MGST1, THBS4, TK1, ATP6V0A4, DNAJC24, GNAI1, SPIRE2, FURIN, TWF1, KIT, FOXF1, NEFH, KCNS3, ADAMTS7, ERAP1, CASK, WFDC1, LRRC4, MEGF11, FRS3, AVIL, LRFN2, TEX15, POLR2F, PRKAA1, GCK, RPL31, MRC1, RBM27, ZNF275, GDF5, EPHB1, CAPN9, MYO6, HMOX2, EPHB3, HDGFL3, NRSN1, GRK5, ASIC3, PDZK1, SCAMP1, NTRK3, HDAC4, CLIC2, SLC2A2, SNCG, RASA4, PTN, MACROH2A1, CUL3, TBC1D3F, CRCP, NPRL2, DSTYK, MTHFR, PDIK1L, ATP8B3, ETV3, XRCC2, DLG3, THOC3, BBS2, PDHB, CXCL13, TRIM71, RPL29, ALDH1L2, PPY, RUVBL1, HTR2A, SLC25A5, SRC, SNX15, SLFN14, HERPUD2, TTLL13, CDKN1B, CALCB, SYCN, NAV1, APRT, COX5B, SKI, RAD51C, OPRL1, BLOC1S1, KCND2, IL7, SLPI, GPHRA, ILDR1, PDHA2, GSG1L, MT3, KLHL2, AKAP5, CDY2A, ACVRL1, ITK, PYCARD, TAF5, ATP13A4, ANXA5, NAPB, ERO1B, ICAM2, RPS3A, EIF2AK3, HMGCL, SMURF2
Column: pone.0200003.s006.txt--Unnamed_366

Genes (441): HES2, RSPH4A, TOB1, CRBN, RPS7, WHAMM, CTH, EPHA2, AURKC, TSHB, STAG1, OTP, BEST4, CASP8, SIT1, NR5A1, GNG12, SLC27A1, UBR2, CDX2, RNF4, CTDSP1, LRPPRC, NGFR, BCO2, PPARA, RAB3GAP1, SEMA4F, SLC25A24, TARS2, TGFB2, SLC16A11, EFNB2, RNF114, LAMTOR3, RAB7A, MAP3K15, TMEM100, MEIS1, IL21, ADGRB1, MARS2, SLC37A4, BSPH1, SLC34A1, DNM1L, BCL10, BLZF1, PUF60, CDH11, LIF, ADGRG1, HMGA2, ALDOB, MUL1, OXA1L, ADAMTS7, SNTB2, DNAJC15, HRAS, MITD1, HSD11B1, ITGAV, TRPM2, SPPL2B, IL1B, SCYL2, RYR2, MYOCD, CLIC3, CMTR1, FANCG, SLC2A2, ITPR2, ODF2, MYOZ2, VPS33B, CTSH, FGFR1, CAMP, PRKG1, NRG1, TPSG1, PRDM1, ZNF207, GSTA5, PODXL, PKD1L1, AVIL, ABLIM3, GAS6, SLC25A13, IFT74, OR5AS1, POR, ST6GALNAC3, H2AC17, GPC2, SLC6A4, OR8U9, MSRA, ISL1, BBS4, AK1, HTR3B, SRGAP2, RBP1, SLC44A5, CAPN5, NUP214, TP53BP2, SOCS4, NLRC4, RABGEF1, ABL1, ANKIB1, KDF1, MAP3K3, STMN2, FGF1, SMPD1, IL17B, SPINK14, IST1, NES, COBL, IFNA4, AIF1, HTR1B, ONECUT1, NTSR1, TERF2IP, CPS1, COQ3, EPHA8, HSPB7, OR4C15, MX2, KEL, PDGFRA, IFNA2, EIF3E, BTG2, NUDT19, KCNG1, HOXD13, H1-2, DIXDC1, OAZ1, LAMTOR2, PDE2A, PITX1, UQCRC1, ROPN1B, AP1M1, SLC4A9, FGF23, SYNCRIP, DMRT1, KCNB2, IL20RB, TCN2, SFSWAP, SPIRE1, TCP1, SPDYE1, BBOF1, ARPC5L, ATP1B2, NAE1, ADORA1, CPLX2, SENP1, CHRNA5, ING1, SETMAR, DSP, HTR2A, DFFA, HDAC2, NFKB1, BECN2, PRKN, RARB, SELP, VAMP7, SLC16A9, HLA-DRB5, SYTL2, SRGN, SRC, TUBGCP2, ANGPT4, ALPK1, FBXO32, MICB, IL12B, SFRP1, PDCD6IP, OR4E2, RRAS, VPS28, PARP11, NCALD, PTK2, GORASP1, PRC1, ECM1, SYT1, POLR2K, EBAG9, SRD5A1, SDC4, DRP2, GRIN3A, MRPL9, ADCY7, PRKCE, MYO5C, AGPAT3, C10orf88, DHRS2, EPHB2, CARTPT, PARL, ANXA1, ATP5F1B, INSIG1, DPYD, PPARG, TP53, WASL, PAQR9, ATP7A, GCLC, ZMYND11, RELN, ASPN, MDFI, BLVRA, NR6A1, NTRK3, CRHBP, AXL, MATK, MSH6, SYT16, GRB2, LRP4, APIP, LUC7L2, GJA5, EMP2, CTR9, NGF, CPNE1, AFG3L2, SLC32A1, FZD3, COA8, STXBP1, SLIT2, ATP5PB, CDK5R1, BMP2, YBX3, RGS2, EXOC3, PRKACB, TBC1D22A, CYP2D6, PKD2, TFAP2B, PRKG2, COX15, IFNG, PRKD2, LGALS9, CLN6, USP19, FGF10, RORA, NCOA3, KCNU1, EFNA2, CLIP1, PAFAH1B1, EXOC7, MAPT, ERBB4, SLC2A8, SIGLEC1, HSPA8, DHPS, UCK1, IRF1, ZNF384, PGAM1, CSRNP1, LOX, NXT1, IFT20, LEPR, SURF6, GALNT13, HRH3, MARK1, CATSPER3, MEF2C, ATF6, LARP1, TRIP13, FLT4, UBE2J2, PKDREJ, TP73, DCC, CORO7, CHRNB3, SPATC1L, MFF, LATS2, CDC37, IL2, PSMD7, ATP6V0D1, BLOC1S6, CDKN1B, KCNN3, MAPRE3, SNX17, CHMP4C, PIK3R1, RPS14, DCN, ROBO2, SERPINE2, KITLG, TNFRSF21, POLR2L, HLTF, WRAP53, CACNB2, SLAMF1, EDAR, CLTRN, MSTN, LMO4, FGF7, ACLY, TSNAX, ARID4A, SGSM3, PKD1, FYN, ACTR1A, RAD51, SPTB, RELB, ZNF296, CSNK1D, H2BC21, ODAD2, GPRASP3, LHX2, TBC1D26, CENPE, NTN1, LEPROT, TBL1X, GSN, ASB8, CARD8, GPAT4, CRIM1, RBBP5, OR1N2, SNX32, PGK2, PSMC6, SACK1D, CEP85, SLC25A2, ATM, DMTN, KNCN, ABRAXAS2, NUP85, H4C5, PLG, RRM2B, CAND2, NSMCE2, ACVR2A, CDK5R2, GPN1, FAXDC2, KPNA3, HM13, EXOSC9, P2RY2, PI4K2A, MOB1B, NAB1, DENND2C, DYNC1LI2, AP1G2, CABP4, TMEM125, FMOD, PNPLA7, IL4, EGF, PTGFR, APBB1, BEND6, NUCLEOLIN, MRPL58, FLNA, FOXF1, TAGAP, NF2, DENND1A, MTG2, CSK, MAPK1, SPTBN2, HTR2B, RUNX2, CNFN, CEP83, TNFSF4, CAV1, HNRNPR, ATP2B2, DVL2, C2, TPR, RRAGB, GNG10, ATP1B1
Column: pone.0200003.s006.txt--Unnamed_367

Genes (442): BUB1B, SLC41A2, CNOT1, KNTC1, H2AB1, CDC42, SGK1, UIMC1, SLC34A1, TNFRSF19, SNCAIP, WLS, LRP1B, TWIST1, EPRS1, MEF2C, PDE6B, DAB2, NMNAT2, NEDD4, TGFB1, SLC2A8, AKT1, MAP1LC3A, TRAF2, ST3GAL6, WWP2, TBCK, BCL3, CLVS1, H3C7, NR2C1, PIKFYVE, ZNF2, GAS2L3, KCNA2, CEBPB, RSAD2, RHOU, CDH2, ITGA2, CENPF, PSMD3, PRPS1L1, TSPAN33, CACNA1F, STAT3, KLC2, PKP2, OPRL1, TIGAR, ANGPT1, BCL11B, GPS2, MAPT, GLIPR1L1, TNFAIP6, RARB, CALM3, SUV39H1, EXOSC10, BGLAP, PRDM16, NLGN4Y, NPC1, USP28, IDH3A, NSD1, PLAU, EGR4, DIAPH1, DCTN3, PICK1, ZNF205, NOC4L, PDE4B, RET, VANGL2, NPM1, FOXR2, CTBP1, MT3, APLP1, DAD1, HNRNPC, APBB2, NPPC, TFRC, POU3F3, COX8C, TRIM21, SNAP47, OR52N1, TRPM8, TFAP2B, CCR9, PFKFB2, ENG, IFNGR2, ARC, MATN1, BIK, RHOJ, ERP27, APP, AXIN2, DECR2, FOXC1, HOXB1, MRPL47, TSN, STAP1, CDC45, DRD5, CAMK2B, TBC1D21, CNGA2, TOPORS, TRPV4, PRKG1, DNAJA3, TGFB1I1, PSMD10, ZSCAN21, OR14A16, DLL1, RAMAC, TEAD1, TREM2, PSMA7, RANBP17, LDLRAD4, PPP3CA, CUL4B, ADD2, SLC35A5, RPL26L1, PPP3R1, HSBP1, SACK1A, LYL1, CHRNA4, SIX4, RBMX, VKORC1, UQCRC2, GABRA5, DDHD1, NRROS, MRPS9, MYO3B, NEU1, EMG1, PLCB1, PAFAH1B1, EPHA8, MEOX1, DOCK9, BCL2L10, IL12B, BLVRA, SYNDIG1, FIS1, CKAP2, KLK3, HTR1D, SERPINA12, MED4, HBA2, LPAR3, PDE3A, PARD3, TENM2, YIF1A, EP300, MLC1, DNAJA1, TNFRSF1A, NPFFR1, UPF3A, MCFD2, MINK1, KISS1, FGF16, CPNE3, CDK1, MICU1, OR1J4, RPL3L, PSPC1, OPRM1, NUCLEOLIN, RABGEF1, PRKD2, MC4R, DYNC2LI1, CDKL5, KMT5A, STRN3, BRD8, PNPLA8, AP2A2, CCNT2, KCNH1, INSIG2, UVSSA, RNASEL, KCNMB2, BUD31, ETS1, ACAA1, COX4I2, RPS6KA5, CCNG1, FABP4, AMN, VAMP7, SDHA, ADM2, RPS2, HOXB13, SERPINC1, ACSM2B, MPC2, DERL3, MKKS, ACSL4, DNPH1, ESR2, TBCD, CHAF1A, GPD1, RLIG1, PAN2, MAP2K7, UHMK1, PIM3, GSDMD, CASQ2, RASGRP1, MCM9, AIM2, CTSV, DPP6, UBE2D3, H4C13, DOCK6, ADAM17, PTK6, GNA14, FZD8, VPS37A, FAIM2, GLMN, CAMK2G, ATP6V0E1, FBXO43, TULP3, KLRC4-KLRK1, PPP1R9B, CTSG, PDCD6, APOE, LCTL, SLC6A15, SCAMP5, GBX2, RSF1, RAB5C, CCL3L3, RARA, WNT10B, TBXAS1, FBXL22, UBE4B, TMEM203, CMA1, CIMAP3, WNT4, SLC25A45, ADM, ADIPOQ, NRG2, SLC7A7, NHERF1, IFNW1, CDH24, C5AR2, ACAT1, BMP10, AVPR1A, KSR2, P2RX7, TMEM141, SKI, BAX, FLRT3, ASS1, TRAM1, USH1C, PPP1R15A, IMMP2L, KLF10, FGFR3, SYT3, CATSPERB, BLK, SNF8, MLXIP, ETV6, LRP2, ANKFY1, HNF4A, SLC1A4, TNFRSF9, KANK1, RCC2, OR10H1, PDCL, KRT27, HOOK1, ABAT, METTL16, POLR3D, TP53I11, PRKAR2A, SCARF2, LILRB1, SRPRA, UBE2S, HEG1, F7, MUL1, FOSL2, HPRT1, SORBS2, HES1, SLC20A1, WFS1, ARF3, ABR, ITGB1, NCAPD3, STXBP4, NUMBL, MICALL2, SOX9, GPSM2, PDGFB, NFKBIA, SYT1, CRTAC1, LOXL2, TBC1D4, LRRN2, SLC25A25, FAS, RORC, SGCE, KCNAB2, CBX1, COL28A1, MAFF, FZD7, PHLDB2, FGF1, KIF18B, THNSL2, IRAK4, FADS3, KCNK4, ATP1A2, POPDC1, ICA1, LYPLAL1, ACTN2, RANBP9, FRS2, PTPN2, TRAF5, PSMB9, ZDHHC21, HECW1, EPS8, PLXNB3, ABCB7, SLC8A1, SLC24A1, BTK, RPS29, CNOT2, LEP, FCER1G, UNC5C, TIMP3, ADCYAP1, SMG6, TRAPPC4, NCBP3, CXCL9, STAT6, PSMC6, DNAJC27, ULBP2, GDF7, TBC1D10C, GSK3B, CLEC7A, GRK5, CLK4, CDKN2A, SKIL, NKAP, HNF1B, PROZ, SLC22A23, ZFYVE26, CNKSR2, SIPA1, ALCAM, TMEM70, SYT16, IFT52, FUS, CXXC1, ELP4, GATA1, BIRC2, MRPL55, CST11, GSTM2, IL2RA, SH3GLB1, ADRA2A, C1QBP, TAF1A, STIM1, KDM4A, PRKAR2B, CSPG5, MAP1S, RNASE6
Column: pone.0200003.s006.txt--Unnamed_368

Genes (445): DLL4, OR5B12, CLCA4, CEP43, PKD2, ATP6V1C2, ICE1, GMNN, KRTAP10-9, MED14, H1-5, NET1, CEBPZ, BAD, FOXL2, HSPA8, IDH2, SEC13, AP1AR, MACROH2A1, NTRK1, GDF7, RIPK3, INHA, DNAH1, TEAD4, HRG, RHOA, KIAA1586, SHC1, TPSAB1, EN1, CCK, AHR, NDRG4, ARHGEF25, RXRA, NDUFA1, PIP5K1B, TAS2R20, ARID1A, RSAD2, TRIL, SPEF2, TBX2, NCKAP1L, FCER1G, NR2F6, NFATC2, DLC1, FLT1, CADPS2, VGF, GNG4, CARD11, CYP26A1, RASSF2, OIP5, MAFA, MMRN2, PRAF2, SLC7A14, NOD2, CCR2, GSK3B, FXYD2, TNFRSF13C, CPQ, RPL21, SON, OR3A1, MPIG6B, CPLX1, IFNB1, STX4, MIA, TGFB1, ALDH7A1, RORA, YWHAB, OR8U8, KCNH1, DPF2, ITPR2, ASIC2, FEZ1, RPS8, ANKRD1, PLB1, TRPM1, XAF1, BMPR2, HYAL3, OR10Z1, CFAP46, TFEC, SNUPN, VILL, CDK9, UBE2NL, ATG4B, CTPS2, KCNJ18, CYP2C8, VRK3, ACE2, GRIA2, SLC25A21, SELP, PRKG2, CHCHD1, FURIN, PRKCB, LGALS9, GABRA5, DNAJC10, PSMB7, RARA, TMEM151A, NEFH, NSMF, RAB26, FBXO2, OSM, STAP1, SPDEF, F11R, EHMT2, TPCN1, MTRF1L, POP1, RFT1, EIF4G2, WNT7B, COL1A1, NQO2, PSMB3, PSEN1, SSH1, MARK4, INS, CD4, ME1, ATP13A2, UBB, MRPS5, MMGT1, SKOR1, CNOT4, ARV1, FER, CGA, PYDC1, GOLPH3, OMG, NFX1, ERLIN1, STRADA, ITGB2, RBFOX2, KIF18B, PBK, PLXNA3, HOXB13, ATP5PO, EHD3, NOTCH1, SEMA4D, EMP2, PPARG, PSD2, ZMPSTE24, EEF2, MMP9, GSPT1, PSMB11, GLIPR2, AGTR2, WAS, RIGI, NMUR2, ESRRB, MSMO1, CAMK2B, ERC1, ARHGEF5, OR6C3, IKBKB, CSK, TBC1D24, OR5F1, STK26, SPAG6, ITGB1BP1, HSPA1B, PRKD1, RNF138, ADAMTSL2, RPH3A, CD1D, CYP2C19, PSMD8, FGF10, CCL17, ADAMTS1, CREB3L2, AMHR2, WNT2, CACNB4, HDAC1, ARHGAP10, XRCC5, ENTPD8, SLC4A9, PF4, GRM1, HOXA7, RPRD1B, SLC7A11, PALMD, GBA2, IL6, KIT, PRDX1, H4C14, CD8A, CPN1, CAMK2D, BAIAP3, HAUS6, CLIP1, CD300LG, ACVR1B, RORC, TRIM25, SLC9A7, PRMT1, PAX9, STEAP3, RFX4, RNASET2, CTNNB1, DHFR, MTMR2, FLRT3, SLC39A2, GPER1, LHX3, CACNA1D, PAK1, RAB7B, PDCD10, PFDN2, NOC4L, PLAG1, LRRTM1, CRTAP, KIF3C, CREBBP, GRM4, WNT2B, SLC36A1, VCAN, WNT5A, SEMA5B, FANCM, RNF40, ATXN7L3, PPP2R3B, RPS6KA2, BCL10, NFATC4, SPTA1, PELI1, WNT10A, UQCRB, RPL19, ADIPOQ, ADCYAP1, CEP55, SFRP5, POLR2H, SOX15, PIH1D1, MCUR1, CHI3L1, NELFE, RARB, EGFR, RNF220, GDF11, PCDH8, MRPL12, UPF3A, ATP1A3, OR2M3, SSH2, CRX, NENF, GAPVD1, SORL1, ACVRL1, PPP4R3B, PCDHB6, GABBR1, NFASC, DGKG, CARD10, FLRT1, ERN1, BRAF, UBC, KCND2, RDX, PITX2, CHRNA5, ARHGEF11, MICALL1, INSR, TNFAIP8, DUSP12, MBOAT1, POLR3F, H4C13, TBC1D10A, EMD, MGAT5, POFUT3, SPTBN4, SERPINA2, NADK2, TUSC3, RIPK1, MARF1, FSHB, EYA2, AKT2, RPL22, DHX9, RAG1, BLOC1S3, ARID3A, SPINK2, CDCA5, ZNF296, OTX1, RFX3, TCIRG1, IMPACT, P2RX4, IRS2, SEMA3E, LRG1, CNOT3, TNIP1, PLCB1, FLRT2, CRELD2, HIF1A, SPAG5, TRIB1, TRHR, RPTOR, UROD, PHB2, HYAL1, DVL1, ZNF622, CCN1, ERCC6, STAT5B, HK2, NRBP2, CDH4, NPC2, LAMP2, WAC, WNT3, PLS1, VOPP1, H1-0, RARG, SIRT6, SPRED2, FBXL7, ADK, NPC1, APOBEC3H, TTF2, SOX14, CYP7B1, CLDN3, SEMA3B, SPAST, KCNS1, EID2, PRKCH, CDC23, GLMN, H3C3, PSMB9, TNFSF14, LRRTM4, SRRT, PLEKHA8, RBCK1, TEFM, ANXA1, OPRPN, GOLGA1, CLU, USF2, SERP1, PFN4, PDZD7, WNT1, HAUS8, DDIT3, BSND, ALKBH5, SYTL5, BMP6, PLCL2, BIK, CYTL1, CNR1, HTR1E, IFNG, EEA1, AARS2, SLC39A12, TRIM72, LHX4, TEK, GLP1R, PAX6, CDC25C, INHBA, BABAM2, CACNA1B, DAZL, IL4R, MAX, NEU4, SEC24A
Column: pone.0200003.s006.txt--Unnamed_369

Genes (443): LSM6, UBR5, SHANK2, STC2, SERPINC1, CD80, SENP2, PLA2G2D, EIF4G3, ILK, GRM2, SLC45A2, C15orf62, CYSLTR2, IFIH1, GAS1, AVPR1B, PKHD1, SDR16C5, HCLS1, DNMT3L, SFTPD, SSC5D, TRPC4, MBL2, SPI1, SCN4A, TUBA3E, RUNX1T1, CDHR1, RNF185, PMF1, LHX1, TBX1, UBE2E2, MTERF4, GIGYF2, WASF1, KLF6, NFKB1, LGALS1, DARS2, CRTC2, CAV3, SH3BP5, MAD1L1, SLC10A6, USP5, UBFD1, UBA7, EP300, TRAF1, CACNG1, HRAS, IFI27, NANOGP8, RGS2, CC2D1B, CDK5RAP2, NEK4, SNX4, ITGB5, IL4R, NFATC2, SERPINI2, PTAFR, EHD3, NLGN3, TSHB, APOB, LNPEP, HSD11B1, CCR7, APOA1, MRPL23, RNASE2, ARC, SNRPE, GJB6, CRNN, SRF, FNBP1, ARID5A, TDRD1, TCAP, LLGL1, COL18A1, GRID2IP, NKX3-2, OR2AK2, SLC26A8, APOA5, CHI3L1, SENP1, BMF, ATP5F1B, CAD, CEP192, SRPX2, E2F7, MRPL22, CORO1C, MMRN1, OSR1, FBXL7, SHB, UTP18, PIPOX, TAS1R2, IL6, PLXNB2, IFI6, ITGA3, MARVELD3, PLEK, HTRA2, GUK1, FOLR1, APOBEC1, FIGNL1, GRIK1, RAD54B, SEMA3A, TSPYL2, HTR1F, GZMA, RGS14, HRH4, CLCF1, GALNT8, SIPA1, STARD10, PID1, GPR142, TBC1D10A, BPNT1, SCN9A, RPL26L1, NSMF, PODNL1, MAP2K1, DMD, PPARGC1A, BAHD1, STAR, DSG2, CHST2, NUP88, CABYR, AP2S1, NOTCH1, GSTO1, STARD13, CNGA1, SNCA, SLC18A2, PGAM1, THBS1, EZR, PAFAH1B2, RIPK2, RTN4R, SMYD3, GATA3, LRP12, AVPR1A, VTN, COL4A1, STXBP3, PIK3CB, RIPK4, DOCK7, SLAMF1, CD8A, ATP6V1C2, MRPS2, NDRG4, CDK1, BAD, AKT2, USP40, UPK3A, WNT6, CREB3, RAMP3, CTNNA1, SOX9, CCDC47, AKR1C1, RAB10, IL23R, PTN, KEAP1, EDNRA, CAMK2A, RPL3L, HRG, OR10G6, HOXA3, OR2K2, EIF2AK2, ZNF217, WNT7B, PTPRM, TIMM13, HLA-DPA1, DOHH, MAPK14, H4C9, RRP8, APC, SYT1, SEC31B, RAB14, PPP3CC, GSK3B, MEF2C, SSB, HOXA9, CCND3, ARHGAP6, RAB3C, NR2C2, SLC6A4, OPRD1, ARF3, PMCH, PTGER3, CEP57, IPMK, CXCL12, NFASC, CCL7, GZMB, KRTAP2-1, PSME3, FBXL14, CHD4, ID1, MYOG, DIS3L2, LYN, SSR1, UCN, ARHGAP9, CSK, ARFGEF1, SLN, COX8A, LIN28B, SELENOK, OCA2, EIF5A, CEP43, ARHGAP4, NCF4, RWDD3, TASP1, SYT14, GABPA, CD84, BIN1, TOR1A, TXK, PAK2, SIRT2, PLA2G7, CPEB1, PLK1, CYP4F2, PLCXD1, IGFBP5, UROC1, ALOX12, BBS12, CCL21, SLC24A3, IFNA17, SERPINB8, DUX4, MED17, CUEDC2, STRADB, SOS1, COL11A1, TTLL3, KPNA7, KCNK12, ZNF598, PBRM1, TPST2, TFR2, TAP1, FGF13, PAK3, KCND1, BCL2L11, SLC25A1, TGFBI, UGT1A1, ZBTB1, SLC24A5, KPNB1, DUSP26, ACER3, TLN1, TIGAR, SLC25A39, RPH3A, MAPRE2, CD300A, CDC42EP1, CXCR3, HMOX1, PHEX, CD3E, RPS25, ASIP, CDC50A, PABPN1, ACSL5, KAT6B, NIN, NTSR1, ANAPC16, VAMP2, POPDC1, TMUB1, CDK2, CPA4, CYP26B1, SRSF10, CCL3, IL20, MLLT1, FURIN, WNK3, SHOX2, CTDSPL2, DBH, LRRC55, HOMER2, H1-5, H2BW1, ANXA5, SDC1, NKX2-1, EP400, FCER1G, RAE1, HDC, ZP2, GPC2, TWSG1, ACVR2B, GATA2, PIK3R3, REST, SORBS1, COL4A5, PAK1, FRS2, LIMA1, MKRN1, PINK1, P2RX2, TSPY4, NLRP9, SIGLEC14, INHBA, NOTCH3, OR4K3, RPS2, EYA3, IFT54, ABL2, CD83, SPOCK1, NFATC4, COP1, RCC1, TTC8, CAPZA2, TEAD3, PMEPA1, SRC, NUP62, ARHGAP21, MYDGF, CDKN1A, TOPORS, RILP, CAV1, CSNK2B, RPL26, ZBED6, LDAF1, CSRNP2, IFNG, CENPT, KCNB1, ITGAV, NSF, TMEM115, SOD1, SMYD2, CNGB1, RAP1A, SCN7A, NANS, DLL1, VAV1, UBE2B, ABLIM1, LIF, NR5A1, RASEF, DRD1, MYZAP, PROCR, HSPH1, GLRA3, OR6A2, RPL28, FBXO7, OXT, ABCB9, AKR1A1, UPF1, MAP4K3, SLC35A2, SERINC1, ADAM29, FGFR1, MEIS1, ATG9A, APOBEC3H, BAIAP2L2, CD46, GEN1, ADA, AKAP13, PIK3C2A
Column: pone.0200003.s006.txt--Unnamed_370

Genes (436): KLHL14, PRKN, RBBP6, SPTLC3, NIPBL, BOLL, SLC34A2, SLC7A3, GNL3L, SEC61A1, ADAMTS12, CACNA1S, OR56A4, PURA, CLPSL1, DMPK, PRDX5, CEMIP, OR2M4, VCPIP1, ZMAT1, PIEZO1, TNFSF8, MERTK, EIF3CL, CRADD, CD3G, CDHR3, ZNF268, ABL1, MAPT, XPO1, ALX3, SOCS1, LPAR3, APOA1, TMLHE, MKRN2, NMB, NR2E3, PEX14, PTPN23, CELSR2, ZC3HC1, TFAP2A, NUP85, FAM20B, ARHGEF15, NTRK1, GRM3, RNPEPL1, ELOVL4, TNC, LHX1, SH3BP4, SOD1, NFKBIL1, RACK1, INS, HES1, KRTCAP2, USP36, SLC25A26, CLTA, RAF1, CARM1, SPTBN4, VASH1, ANK3, IL1B, SLC34A1, APOB, SLC25A25, ALK, UTP11, CRACR2B, SLC44A5, GRID2, PRKCD, GSTM1, PCSK5, ARL8A, ITGB1, FZD5, FKTN, UGT2B4, MASP1, PTPN11, CDK5R1, MAF, SUPT6H, TCIRG1, GADD45GIP1, GPHRB, NAPRT, HMX3, ERCC2, ANG, LATS1, CLDN4, MAGEA3, ACVR1B, MACIR, LRP4, ACHE, RASGRP3, PEA15, PLAT, RCOR1, SLC31A1, HORMAD2, FAM9C, PNPT1, ABCB4, DMP1, CYBB, FNBP1L, SPOCK3, ACTN4, CCDC78, TNFRSF21, TPT1, CYP24A1, SDR9C7, KAT2B, AKT1, CAMK2B, NOTCH1, SMG5, TIGIT, DAB2IP, CHRM2, MRPL13, RSPO2, LUC7L2, HNRNPDL, TBX5, PLK2, PTPRO, IFT57, OR51I2, RPS13, INSIG2, CLPX, IBTK, RXRA, EYA4, LRFN1, MIF, PTPRJ, OPRK1, IL4, DDX53, PROX1, ATRIP, P2RY11, AKIRIN2, POR, DGKD, MND1, EIF4A3, CLCN6, SH2B2, FOXL2, SLC19A1, CCL21, LOXL2, CYP17A1, ADRA2B, ARRDC4, CPNE7, ZNF280B, EFNB3, ZMIZ1, RAP2C, NFKB1, MCRS1, CDK6, PDYN, NUP188, SLC6A12, PLCB1, CA4, ACP5, CYP11A1, SLC27A1, NPPA, MAP3K11, HK3, OPTN, USP27X, CUX1, IGSF9, RBCK1, WT1, VAPA, STAP1, BMP8B, ABHD5, GM2A, BBC3, CNN2, MORF4L2, RNASE9, SNCA, UBE2B, NFATC4, VGF, DNAJA3, NOP2, GRIN2D, NEURL1, DDIT3, FTCD, KCNAB1, DCTN4, JUN, TNKS2, SIDT2, MRPS22, GIPC1, TOM1L2, ATP6V0D1, TEK, HSP90AA1, WNT9A, CDON, ZBTB20, RPS27L, DOK4, UBE2V1, VRK1, NOC2L, RPS27A, SURF4, KLRD1, KCNS2, USP14, POU4F2, PRKACB, RPS28, DPYSL3, PKLR, EPOR, CYP26B1, B2M, YARS1, SIRT1, TDRD1, HTR2A, PLXNB2, FMN1, NSUN4, WNT3A, MLH1, GALNT12, AHI1, SSBP3, PIKFYVE, LIMK1, CACNG6, MACROH2A1, ATP1B2, PRDM16, RARA, MAGOHB, SCARF1, OR10K1, MAPK14, XDH, PIK3R1, AQP10, KLF4, SFXN5, TRPV4, IL23A, AGT, ASPN, PACRG, GHR, BIK, PIK3C3, IFNG, SPP1, ITGA3, ZNF117, SPOCK1, ANGPT4, MDM2, PPP1R1A, RPL14, ITSN2, SMC2, HBZ, CD1C, ISL1, PRKCI, DVL2, MAP3K1, RPS12, IL1A, RAB38, SOX15, SLC4A7, SHC1, LYN, ITGB7, ITPKB, CSNK2A2, CCL24, PLAGL2, TCEA1, SEH1L, ZFAND2B, UBE4B, HDAC3, NME2, NAP1L5, SLC2A1, PI4K2A, MTMR8, NEUROG3, ELP5, PTK6, CACNA1F, PYCARD, CACNG5, DUSP18, STK4, LTBP4, CLCN4, LGI1, ADAMTSL1, TK2, HAS2, CAPRIN2, CHST3, WDR46, TRIP13, MED12, MCU, IFNL3, CPS1, MFGE8, ATP6V0A4, MECP2, FOXP3, ARTN, STS, MCF2, IL23R, NPY2R, SLC25A24, CARD11, RAD51, SOST, SRC, PLA2G2A, PPARD, RSPH4A, RIPK2, TCF7L2, RASGRF1, ZFP36L1, PSD3, SH3GL2, ALX4, STX3, BDKRB1, CFL2, BSG, PREP, DPP4, F11R, GRIN3A, KCNMB1, TAS1R1, ATP6V1F, PRL, CYP2A6, ZP3, CCDC92, P2RY2, RNF222, ROR1, NLRP6, SCN2A, GABRB1, SORT1, KCNA5, IL4R, PRKD1, RAB3A, SMC1A, MADCAM1, IL10, ITGA5, TRIM58, STX4, GTF2F1, VPS13A, TGFBR2, IGFBP5, LMOD3, CYP2B6, S100A9, PLA1A, RAB14, KLHL22, HCLS1, IMMP2L, TNFRSF8, ARHGEF5, SYT6, SLC35B3, GRIN2A, TM7SF2, PKP2, RACGAP1, OR8U3, PLEK, GAS6, PSAT1, ATXN2, LIPT1, IGF1, CORO1B, RPGR, RAPGEF6, NEK10, ATP5MG, MYO9A, PSMB2, DRD5, KIR3DS1, TMF1
Column: pone.0200003.s006.txt--Unnamed_371

Genes (427): BDNF, PAX6, HCN4, RYR1, FKBP10, VARS2, PRKCE, CA6, CD300LG, ATP5MC3, SIRT2, STRA8, VAV1, POFUT2, TAF1B, TAOK2, TMSB15A, ITGA6, MYL2, NEBL, NCOA6, ALOX12B, LRRK2, EXOSC7, NGFR, IFNG, SART3, CPSF2, COPG2, SOCS5, GSK3A, MRPS18A, RPS6KA5, TMEM175, KLK8, IST1, MSH2, HSPD1, TMEM131L, CHMP3, RHOU, EPHA3, HIRA, YWHAG, ATP7A, BAX, RHOQ, KMT5C, MAP2K2, CYTH1, AP1S2, RIPK1, CDC25A, FBXO5, SRRM4, DCXR, TLR9, EPGN, CTU2, RNF10, SOX17, KIF14, SLFN14, RAB1A, PADI3, HNRNPLL, PPP1R15A, SRC, OR6N1, EN1, KCNE1, SOS1, CHRM5, SLC2A2, HCN1, RB1, EIF3K, PRKAR1A, GHRHR, CORO1C, PA2G4, SYT17, FAF2, CDK20, GZMB, KCNE5, GJA5, CD38, KLF4, KCNJ14, NUF2, LOXL1, EIF2B3, AKR1B1, CAPN13, FKRP, DYM, OR2S2, TBC1D8B, MNAT1, FGA, RET, PTEN, SETMAR, SLC11A1, ADAM15, SLC4A5, TMED10, NLRP3, ANAPC11, FMN1, GGA1, COL18A1, RAB11B, GAS6, HDDC3, LMO1, FXYD1, RPL26, MTCH1, TGFB2, UGP2, ARHGAP4, TAS2R10, CSPG4, BAIAP2L1, PPOX, PHC1, ANKRD1, SLC12A3, PRKCZ, GPS1, GUCY2D, GOT1, PSMB10, COL1A1, LAMTOR3, MUTYH, ITIH4, ZNRF4, KRT79, FADS3, CLDN9, PRKAR2B, ATF6, GGN, RBL1, ACSF3, ADRB2, PAX3, MTERF2, SLC9A7, ATG16L1, PLAUR, AGER, UGT2B10, MYO5B, STK11, BGN, PTAFR, TNNI3, PIK3C2B, PFKM, C5AR1, TRIM21, SMARCB1, ATP2A1, ARHGDIA, HASPIN, CHTOP, SYK, LRRTM1, SLC4A7, KIF2A, RXRA, MTDH, RBP4, TMEM81, UQCR10, DNAH5, MAP9, ARF3, RAB11FIP3, DLL3, FOXA1, HSP90AB1, VTN, PPP1R1C, P2RY2, SEMA6A, B3GAT3, CYCS, CAMK2G, TBK1, CAV1, IL17RC, DVL2, F2RL1, RNF40, BAG6, ALKBH2, BMP2K, DAG1, SPAST, GFAP, STAT5B, NDUFC2, H1-0, TWIST1, ITK, DTD1, TTC7A, PCDH18, TFAP4, PRKD2, FAM89B, ATM, SDK1, P2RX2, HSD17B7, PLOD3, ERBB2, CEACAM6, CCAR2, EVL, KGD4, NRG1, PTPRN2, DGKA, DDB1, MRPL57, KRT19, BECN2, FZD3, SHMT1, CYBRD1, CD36, RAD51C, UNC13B, LFNG, UBC, ADGRG1, NCKAP1L, YOD1, NAALAD2, PRKG1, EIF2B5, ATG5, INPP5A, APLN, ATXN2, CAV2, PRKG2, TLN1, GINS4, SLITRK4, CEP89, CUL3, TRIB1, CHAT, KIR3DL1, HDGF, RPS17, KRT9, KRT28, FES, GRB10, SOX12, CACNA1E, GSX2, RNF217, PPP2R5C, SDF2L1, SPTBN4, LDLRAP1, EDNRB, TMEM204, RAC1, MAP3K10, PSMD9, TNF, TPR, CD74, ABCA7, OR5D16, MRGPRE, PCDHGA4, BCL11B, STXBP2, RARB, FYN, XK, OCLN, HAND2, MITD1, GDF7, HOXA9, RPS8, LIAT1, DNAJC27, PRKAA2, WNT7A, SCIN, RNF44, ABHD3, LNPEP, CTNNB1, CDC45, CDH5, IFNB1, WNT3, ADGRG5, NOL3, SPC25, AGTR1, CCL2, APOA1, RARA, NEUROD1, FLT3LG, GABRA5, KHDRBS3, HTR2B, RPS27, SIGMAR1, CREB3L4, RAB3GAP1, ORAI2, EPM2A, FBXW8, VAV2, IL9, KIR2DS2, CMPK1, NCF1, TLR3, HHIP, ITGB3, MUL1, MRPL9, LCT, POU3F1, MAOB, KLHL17, CD1D, SV2C, PANX1, INPP5B, TP53, GRM4, CDC25B, LURAP1, SOCS7, AURKA, PER2, MYH1, ZFP91, DENND1A, VDAC2, APBB1IP, MRPS15, DVL1, ALDH5A1, TEK, ADIPOQ, IPO5, BMAL1, HDAC6, SHANK3, KIF5A, DPYSL2, MRPS2, ADAMTS18, CSTL1, FSTL4, TIMP1, SLC35B4, PTPRZ1, PCSK9, PRKACA, GTF2E2, ATG4D, DUSP3, HTRA2, PPAT, PLP1, KCNH4, TBX3, TRPC7, F12, ISL1, ADRA2B, SLC39A12, NCK2, PALM, HLA-DRB5, BIRC3, CACNB1, EYA3, PLEKHG4, TBXT, CSF1R, NAGLU, MYOC, PAWR, OAZ2, NDUFS7, PRKAB2, EREG, DDI2, SLC26A5, CTR9, NPRL2, IL17D, CACNG2, RAB5A, GPR68, DUSP11, RPS27A, ZC3HAV1, PYCARD, AMIGO1, ATP2A2, OR4F17, CD24, NR5A2, PREX2
Column: pone.0200003.s006.txt--Unnamed_372

Genes (441): LCE3E, ADAM7, CTBP1, ENKD1, CDK5RAP3, EPB41L1, OCRL, DNAAF1, CFTR, EPS8, SYNJ2BP, GPRASP3, DCC, DLX5, ACAN, TUBA3D, WRAP53, PPP1CA, KCNQ4, RPL7A, RIPK2, CEP41, DENND5A, SFRP1, TGFB1, MAD2L2, SEMA3F, S1PR4, PAX8, SLC25A3, HTR2C, VAMP3, GH1, MEX3C, NFATC4, TERB1, IL1B, KIF24, CEMIP, EGFLAM, SPEF2, PGAP2, PKD1L3, EEF2, ITGA5, HOXC6, RPL12, PNPLA4, COIL, H4C14, HS6ST2, PCDHGC4, TTC8, ARIH2, TNFAIP3, SCN4A, CYP2S1, CDK6, N4BP2L2, SYF2, HSD3B1, AGER, CLEC4E, GRM7, FBH1, SERPINE2, NOL3, DLG1, ABHD5, PRPH2, SDC4, YARS2, ATAT1, MTMR6, FLOT1, MRPS16, ODAD3, BATF2, TRIM69, LGR4, TIMM17B, CNOT1, FBLIM1, WNT4, SLC43A1, TBXA2R, CERS2, SPART, DAB2IP, AAK1, TOX3, TJAP1, EXD3, ATP7B, SPON2, DAB2, CD180, EPHB2, RNF144A, ACE2, CD40LG, MYLK2, PDGFA, PLSCR1, HAP1, TAF9, AKAP6, COX6C, PLEKHF1, GNAS, IRF8, TMEM278, CASP1, CDK5R1, IQSEC3, CLK2, KCNJ11, CER1, MCAM, LIMK1, PLCG2, NEDD4L, GADD45B, SHC3, TUBB, TOB2, SART1, FEV, HMGB1, CD81, CDC42, PCDHGB1, SCN1B, DUS2, GRB2, RPS17, RNASE7, FRS2, PATL2, SOX17, ATP8A1, MRPL37, PSME4, VAX1, KLF9, ACAD9, ALG14, CEBPB, CCNB2, SERPING1, SREBF2, LMCD1, VCP, TET3, KDM8, SPINT1, AGRN, TMEM126B, WFIKKN2, USP49, GABRR1, OR52D1, GZMB, ADCY9, RHBDD3, KDM2B, ATF5, CMPK1, KRT13, RFX5, JAK2, CCNB1IP1, CREB1, FGF4, LNPEP, IRX5, TAOK3, CD79A, CDC26, EPOR, SHC1, KLRB1, CORO1A, UFL1, CLIP3, SOX2, KLHDC7B, ADRA2A, POMK, USF2, TPT1, CLDN4, SLC18A2, TSPYL2, PPP3CB, ALS2, TRIM15, ERAL1, SEMA4D, MYH9, DTNBP1, PALS1, TRIM60, SALL1, NPPA, ADD1, RAD51, FGFR3, RUFY3, MAP1B, CLN3, RFX3, ELSPBP1, NDE1, KLF1, PROX1, SKP1, SMURF2, E2F1, ITGB1BP1, NR4A3, RPS26, CAMK2B, ASPH, SRD5A1, MCM8, CHUK, IRAK4, PRF1, ISL1, CTCFL, NCOR1, SLC27A4, C15orf62, RPL4, CEP97, UTP11, ERO1A, PXDN, CAV2, BRCA2, MTDH, MICU1, IPPK, NR4A1, ZIC1, GNL3, GLP1R, DECR1, FGFR1, LEPROT, HFE, PPP3CA, RBPJ, SSH2, FCER1G, HCLS1, INSRR, GABRB3, GDAP1, OR10P1, RRP12, IL15, POU4F2, CA2, MDM2, CCL3, F2, VPS25, LAT, RAB7B, PML, PEX2, ZBTB1, KATNB1, MRPL1, YBX1, ACTN3, KCNG1, FOXP3, AGFG1, ENDOG, TBCCD1, APOB, VLDLR, BCL2L1, TLR7, BAHD1, STX8, KCNK2, VNN1, EPB41L5, KASH5, PDX1, RHOV, TIMMDC1, CIB2, TXNRD1, XIRP2, SOSTDC1, ANAPC4, FLNB, ARHGEF11, BAG6, OLR1, NDUFB1, MYO1G, YWHAE, SPANXA1, SLC1A3, APBA1, TFAP4, ATP1B3, IL11, SLC29A2, NOS3, TMOD4, TRPM1, TAF7, C4A, RAB10, CITED1, CCNYL1, PRNP, RGS20, OR1J1, NAPSA, LMO2, DERL3, BCL2, P2RX7, SNX1, PTAFR, AJUBA, VPS37C, OR52K1, LCA5, UCN3, RIMS1, ITGB3, TNFSF12, PURB, PTGIS, CCL14, SEMA4B, MAPK8IP3, FGD6, TRPV4, PRSS16, CD40, RTN4, SPRY4, COX17, GATA4, PSMB3, REG3A, CHODL, SFRP4, STRBP, TSPAN1, LMLN, TUFM, CMAS, NT5C1B, TERF1, KCNB1, CAPZA3, CHRNB2, POLR3E, EGR2, FZD1, SLC24A5, STK11, SERP1, C6, GRK7, ATP6V0E2, YES1, RPGRIP1L, CDK1, KIF14, WDR19, HRAS, HTR1A, TSPAN17, UBE2E1, PSMB8, DLL1, WNT11, IAPP, GET3, VIRMA, TBC1D20, CRTC3, RDH5, ANLN, TNFRSF11B, PDCD6IP, MESP1, GRM6, ADAMTS13, VAMP7, FZD2, WFDC13, IL7R, NTRK1, CHRNA7, IL4, LPCAT2, ATP10D, FCHO2, MTIF3, WFDC8, KCNIP1, WNK4, SHISA7, ERBIN, OR5K3, TNF, ITPR2, TFAP2A, GPAT4, ATP13A2, HK1, PUS7L, GGTA1, INHA, PGLYRP1, IFIT1B, ATP13A1, MIS12, CD47, MYBPC3, AASS, GNB1, PIGU, SPIN1, APOA2, HLA-DQA1, TRIM23, ATP8B2
Column: pone.0200003.s006.txt--Unnamed_373

Paper: PMC6049916 (part 92 of 145)
